Gene lists read by software from the paper's tables and supplementary files (Rummagene). Names were converted to human gene symbols, whatever the organism studied; row order is not kept.

Genes (20): LAMA2, SNX9, NUDT3, PLEKHG1, PDSS2, FYN, GMDS, ADGRF5, TRDN, EPB41L2, CARMIL1, BTN3A1, NOX3, LMBRD1, RUNX2, MTHFD1L, RPS6KA2, LRFN2, DNAH8, UNC5CL
Column: 1471-2105-12-S5-S4.nxml--Gene_Symbol
Caption: of them are located in gene coding areas, and these 25 SNPs belong to 2**4**  Detailed gene descriptions of SNPs selected in chromosome 6 of T1D studyTRDNRUNX2LOC646024NUDT3GPR116GMDSLRRC16BTN3A1LMBRD1LOC442256PLEKHG1C6orf210FLJ34503DNAH8SNX9LRFN2EPB41L2FYNLOC643281LAMA2NOX3UNC5CLMTHFD1LRPS6KA2

Paper: PMC3226254
